Paper: PMC6102536
Source: Rummagene, which extracts columns of genes from supplementary tables. Genes are given as human symbols even where the study used another organism, and not in the table's order.

Column: molecules-23-01004.nxml--CYP450
Caption: The IC50 of imperatorin and isoimperatorin on recombinant CYP450s is reflected in **Table 3**  IC50 of imperatorin and isoimperatorin on CYP450s (n = 3)ImperatorinCYP1A2CYP2C9CYP2C19CYP2D6CYP3A4
Genes (5): CYP2D6, CYP3A4, CYP1A2, CYP2C19, CYP2C9
